Paper: PMC4732411
Source: Rummagene, which extracts columns of genes from supplementary tables. Genes are given as human symbols even where the study used another organism, and not in the table's order.

Column: itxc-46-001.nxml--Human_AKR
Caption: et al. 1999; Palackal et al. 2002; Shultz et al. 2011. As summarized in **Table 1**  Human AKRs and activity toward naphthalene metabolitesOxidation of Diol to Quinone (nmol/min/mg)AKR1A1AKR1C1AKR1C2AKR1C3AKR1C4
Genes (5): AKR1A1, AKR1C1, AKR1C2, AKR1C3, AKR1C4
